Source: Rummagene, which extracts columns of genes from supplementary tables. Genes are given as human symbols even where the study used another organism, and not in the table's order.

Genes (8): CD14, CD163, CD36, CD80, CD86, FCGR1A, MRC1, TLR4
Column: JEX2-2-e104-s001.docx-1-Marker

Paper: PMC11080877
